Paper: PMC11499911
Source: Rummagene, which extracts columns of genes from supplementary tables. Genes are given as human symbols even where the study used another organism, and not in the table's order.

Column: Table_1.xlsx-Supplementary_Table_11-gene_ids; Table_1.xlsx-Supplementary_Table_11-gene_names
Genes (277): RIN3, TBC1D1, STC2, EIF2AK3, LOXL2, GLIS3, TGFBR3, ABCB1, CFAP61, NFATC4, ZNF628, EYA2, MMRN1, SERPINF2, CASP8, ZNF608, PLCL1, VCAN, BNC2, FGF18, ZNF800, REST, WWC2, IGF1R, TSPAN9, ERGIC2, PTCH1, SCMH1, COL6A2, KLF11, CHD8, ADGRG6, SLC7A1, ENPP2, CALCR, LIMK2, RUNX1, ACAN, TRAPPC3, PPIL6, CDC25C, TEX22, SLC9A4, ZNF438, PML, INSR, GLI2, MYOZ2, MAP2K6, ITIH1, PLXNB2, TBXAS1, RIPOR3, SNX13, DAB2, FBXL7, CAPZB, ELP1, PAPPA2, LETM2, PTPRG, TEAD2, DNAAF9, NPAT, CCDC91, BIRC6, EPB41L2, UHRF1, ZFHX4, EXOG, GNB1, ARHGEF12, NFIC, ARHGAP17, UPF2, E2F7, SOX5, TIAM2, CREB5, PRTFDC1, SUFU, UBE4B, CSNK1G3, GPATCH8, ADAMTS3, CYP19A1, BLTP2, PKD1, ATAD5, ID4, NUCLEOLIN, DGKH, LIN28A, ARVCF, CCBE1, HEMK1, BIN3, KCNIP4, GALR1, EVI5L, LRRC69, GMDS, SBF2, CASZ1, GRB10, ANKFN1, MMP16, TET1, AUTS2, PAPPA, PAH, ECE1, FAF1, SNU13, DNAAF10, RBL2, DIPK1A, FBXW11, SMIM23, DGKD, MTCL1, XPO4, SKI, BCKDHB, TRPS1, ADAMTSL3, WNT7B, FOXP2, SDCCAG8, TPPP, VRK2, NFATC1, GRK5, FBXW8, BLTP3A, NDRG2, PLIN4, PXMP4, NFKBIA, DLC1, GIGYF2, CEP192, KCNJ2, COX7A2L, GLCCI1, DOCK9, KCNG2, SHISA3, BBS9, AMZ1, PIK3R1, ETV6, PLEC, BOC, FNDC3B, NUDT6, DIS3L2, SOAT2, USP7, RB1, PRKCE, NIBAN1, ADAM23, FER1L5, LMTK1, STAU1, SPPL3, GPR176, ACVR1B, KIZ, BAHCC1, SUPT3H, COL27A1, TECPR2, CDKN1B, DCPS, MIER1, TASOR, ABCB9, CLASP2, PDE10A, EDNRB, ZNF420, PDXDC1, PRKG1, EFEMP1, DNM3, DNAJC11, CPA4, MIA2, FOXF1, ZSWIM6, FOXK2, FBLN7, SKP2, NUCKS1, NCOR2, PCSK7, FOXN3, PRKCA, BBC3, ZNF521, DYM, PRUNE1, RBPJ, PLAG1, MPDZ, HDAC9, FXR2, WSCD2, PCGF5, KCNJ15, MYT1, ZFAT, IDUA, CABLES1, LPXN, SLIT3, TLN2, GLT8D2, SORT1, TRIM71, GPHN, DCAF5, NDST1, L3MBTL3, EBF1, AKIRIN2, PSKH1, SELENOP, ZBTB38, HLA-B, SLC66A3, LHPP, PDE3A, ICE1, DNAJC13, NEO1, BMP6, CNIH4, JDP2, PDGFC, PHC2, KCNQ1, ABO, MLXIPL, ADAMTS17, SLX4IP, EFCAB8, IL11, RIC1, QSOX2, DLST, AOC1, AFAP1L2, CRADD, AP3B1, BNIP1, SHMT1, TEAD1, PEMT, TRAM2, TEX46, ZBTB20, PRICKLE1, METTL16, ASTN2, TAF2, ASAP1, ESR1, MGAT3, AKAP12, UBE3D, PTPN14, ITPK1, LMF1, COL5A2
